Paper: PMC6097842
Gene lists read by software from the paper's tables and supplementary files (Rummagene). Names were converted to human gene symbols, whatever the organism studied; row order is not kept.

Column: elife-37819.nxml--Unnamed_3
Caption: the Mis12 complex itself when assayed by immunoblotting and mass spectrometry (Figure 3B and **Table 2**)  Outer kinetochore assembly is enhanced by Dsn1 phosphorylation.Kinetochores were assembled on the indicated DNA templates from an asynchronous dsn1-2D-3Flag (SBY14151) extract and analyzed by mass spectrometry as in Table 1. We included the detected microtubule-associated proteinsHuman ProteinAurora BINCENPSurvivinBorealinCENP-AH2AH2BH3H4HJURPCENP-CCENP-QCENP-UCENP-PCENP-OCENP-LCENP-NCENP-HCENP-ICENP-KCENP-TCENP-WCENP-SCENP-XMis12PMF1Nsl1Dsn1HEC1NUF2SPC24SPC25KNL1Zwint1CHTOG
Genes (23): CENPA, CENPC, CENPH, CENPI, CENPK, CENPL, CENPN, CENPO, CENPP, CENPQ, CENPT, CENPW, CENPX, CKAP5, H2BC21, HJURP, INCENP, KNL1, NDC80, NUF2, PMF1, SPC24, SPC25
